Source: Rummagene, which extracts columns of genes from supplementary tables. Genes are given as human symbols even where the study used another organism, and not in the table's order.

Genes (7): CD28, CD4, CD74, DPP4, TNFRSF25, CD83, TNFSF4
Column: jcmm0019-0011.nxml--Target
Caption: antibodies directed against specific targets mentioned in this review are also summarized in Table **1**  Overview of murine GvHD models and treatment strategyCD26CD28OX-40LCD4Fas LCD83DR3CD74

Paper: PMC4288345
